Paper: PMC10643363 (part 4 of 13)
Source: Rummagene, which extracts columns of genes from supplementary tables. Genes are given as human symbols even where the study used another organism, and not in the table's order.

Column: 41467_2023_43123_MOESM6_ESM.xlsx-suppl_Fig_5-Supplementary_Fig_5a
Caption: Source Data
Genes (63): APP, ATP1A1, ATP1A3, ATP1B1, ATP6AP2, CA2, CACNA1A, CACNA1D, CACNB4, CAMLG, CD163L1, FTH1, FTL, GABBR1, GABRA1, GFAP, GRIN1, GRM5, GSTA4, GSTP1, HLA-DRA, HSP90AA1, HSP90AB1, HSPA1A, HSPA1B, HSPA2, HSPA4, HSPA4L, HSPA8, HSPA9, ITGB4, LRP2, MAP2K1, MAP2K2, MAPK1, MGST3, NDUFA1, NDUFA12, NDUFA5, NDUFA8, NDUFB2, NDUFB6, NDUFB7, NDUFS1, NDUFS4, NDUFS5, NDUFV1, NELL1, NRP1, PDGFRB, PKM, PRDX1, PRKAR1A, PTGDS, RAMP1, RPSA, SLC3A2, SNCA, SSTR2, SV2A, TNFRSF25, VCP, ZC3HAV1

Column: 41467_2023_43123_MOESM6_ESM.xlsx-suppl_Fig_5-Supplementary_Fig_5b; 41467_2023_43123_MOESM4_ESM.xlsx-Supplementary_Data_9-Unnamed_1
Caption: Source Data
Genes (64): ABCB1, ABCC12, ABCG2, ADRA1D, CASP4, CD163, CD40, CD44, CRH, CTSC, CX3CR1, ENPP2, EPHX1, ERBB2, ERBB3, F3, FGF2, FTL, GABRA5, GABRE, GABRQ, HP, HPGDS, HSD11B1, HSPA12B, HSPA6, HTR3B, ICAM1, IL1R1, IL1R2, ITGAX, ITGB3, ITGB4, LGALS3, LTBR, LTC4S, MC4R, MCAM, MGST1, MMP14, NOS2, NTSR2, P2RY12, P2RY13, PARP14, PARP9, PLAUR, SDC1, SLC2A4, SLC44A3, SLC7A11, SLCO2A1, TF, TGFB2, TIE1, TNFRSF10B, TNFRSF10D, TNFRSF11B, TNFRSF12A, TNFRSF1A, TNFRSF6B, TNFSF13B, TYMP, ZC3HAV1

Column: 41467_2023_43123_MOESM6_ESM.xlsx-suppl_Fig_6-Supplementary_Fig_6
Caption: Source Data
Genes (39): AHR, ATP1B1, C3, CD44, CD74, CEACAM5, CLDN4, CTSC, FGB, FOLR1, GSTP1, HLA-DRB1, HLA-DRB5, HP, HSP90AA1, HSP90AB1, HSP90B1, HSPA1A, ICAM1, KRT19, KRT7, MET, MGST1, MGST3, MMP7, MT-ND1, MT-ND2, MUC1, MUC5B, NDUFB1, NDUFB10, NDUFB9, NDUFS5, NDUFS6, PLAT, PRDX1, RPSA, SLC34A2, TNFRSF12A

Column: 41467_2023_43123_MOESM6_ESM.xlsx-suppl_Fig_7-Supplementary_Fig_7
Caption: Source Data
Genes (44): BIRC5, C3, CA9, CD177, CEACAM5, CHRNA6, EPCAM, FA2H, FIBCD1, GABRD, GPC3, GRIN2D, GRM4, HTR6, IDO1, ITGAD, ITGB4, KISS1R, KRT17, KRT19, KRT23, KRT6A, KRT6B, KRT75, KRT80, MCHR1, MMP1, MMP11, MMP13, MMP3, MMP7, MUC1, MUC13, MYO18B, PLK1, REG3A, RRM2, SCARB1, SLC6A3, SLC7A11, TCN1, TERT, TOP2A, TUBB3

Column: 41467_2023_43123_MOESM4_ESM.xlsx-Supplementary_Data_2-Unnamed_8
Caption: abstracts, as well as the NIH Molecular Imaging and Contrast Agent Database (MICAD) comprising 453**1**  Supplementary Data 1-37
Genes (574): AAK1, ABCB1, ABCB5, ABCC1, ABCC2, ABCC3, ABCC4, ABCC8, ABCG2, ABL1, ACBD3, ACE, ACHE, ACP3, ADORA1, ADORA2A, ADORA2B, ADORA3, ADRA1A, ADRA1B, ADRA1D, ADRA2A, ADRA2B, ADRA2C, ADRB1, ADRB2, ADRB3, AFP, AGER, AGT, AGTR1, AGTR2, AHR, ALAD, ALB, ALCAM, ALDH1A1, ALK, ALOX12, ALPP, AMY1A, ANPEP, ANTXR1, ANXA5, AOC3, APLNR, APP, AQP4, AR, ASGR1, ASGR2, ATR, AVP, AVPR1A, AVPR1B, AVPR2, BACE1, BCHE, BCL2, BDKRB1, BDKRB2, BIRC5, BRD4, BRS3, BSG, C1QBP, C3, CA9, CACNA1C, CACNA1D, CACNA1F, CACNA1S, CACNA2D1, CACNA2D2, CACNG8, CALCRL, CASK, CASP3, CCKAR, CCKBR, CCR1, CCR5, CCR8, CD163, CD163L1, CD22, CD274, CD33, CD36, CD37, CD38, CD4, CD40, CD44, CD5, CD52, CD68, CD74, CDH1, CEACAM1, CEACAM3, CEACAM5, CEACAM6, CEP290, CHRM1, CHRM2, CHRM3, CHRM4, CHRNA2, CHRNA4, CHRNA5, CHRNA6, CHRNA7, CHRNB2, CHRNB3, CHRND, CHRNE, CIP2A, CKM, CLDN4, CLEC14A, CLN6, CNIH4, CNR1, CNR2, COMT, CPNE4, CR2, CRCP, CRH, CRHR1, CRHR2, CSF1R, CSNK1A1, CSPG4, CTSC, CX3CR1, CXCL8, CXCR1, CXCR3, CXCR4, CYP19A1, CYP1B1, CYP24A1, CYP3A4, CYP4B1, CYSLTR1, CYSLTR2, DCAF6, DCK, DDC, DLL4, DPP4, DRD1, DRD2, DRD3, DRD4, DRD5, EDNRA, EDNRB, EGFR, ELANE, ENG, ENPP1, ENPP2, EPCAM, EPHB4, EPHX2, EPOR, EPX, ERBB2, ERBB3, ESR1, ESR2, EZH2, F13A1, F2R, F3, F7, FA2H, FAAH, FAP, FCGR1A, FFAR1, FGA, FGB, FGFBP3, FGFR2, FIBCD1, FLRT1, FLT1, FLT4, FN1, FOLH1, FOLR1, FOLR2, FPR1, FSHR, FUT3, FUT4, GABARAP, GABBR1, GABBR2, GABRA1, GABRA4, GABRA5, GABRB2, GALR3, GALT, GC, GCG, GCK, GFAP, GHR, GHSR, GLB1, GLP1R, GLUL, GNRH1, GNRHR, GPA33, GPC3, GPER1, GPR139, GRIA1, GRIA3, GRIA4, GRIK1, GRIK2, GRIN1, GRIN2A, GRIN2B, GRIN2C, GRIN2D, GRK3, GRM1, GRM2, GRM3, GRM4, GRM5, GRM6, GRM7, GRM8, GRPR, GSAP, GSK3B, GSTM4, GUCY2C, GUSB, GZMB, H2AX, HBEGF, HCAR2, HCRTR1, HCRTR2, HDAC1, HDAC2, HDAC6, HIF1A, HK1, HK2, HMGCR, HNRNPA2B1, HRH1, HRH2, HRH3, HRH4, HSD11B1, HSP90AA1, HSPA4, HSPA5, HTR1A, HTR1B, HTR1D, HTR2A, HTR2B, HTR2C, HTR3A, HTR3B, HTR3C, HTR3D, HTR3E, HTR4, HTR5A, HTR6, HTR7, ICAM1, IDH1, IDO1, IGF1R, IGF2R, IL11RA, IL13RA2, IL1R1, IL2RA, IL6R, INSR, ITGA2B, ITGA4, ITGA5, ITGA6, ITGA7, ITGAM, ITGAV, ITGB1, ITGB2, ITGB3, ITGB4, ITGB6, ITGB7, ITPR1, ITPR2, ITPR3, KCNA3, KDR, KISS1R, KIT, KL, KLK2, KLK3, KRAS, KRT20, KRT8, L1CAM, LDLR, LGALS1, LGALS3, LMNA, LPL, LPO, LRP1, LRRK2, LTB4R, LTC4S, MAOA, MAOB, MAP2K1, MAP2K2, MAP3K5, MAPK1, MAPT, MBP, MC1R, MC2R, MC3R, MC4R, MC5R, MCAM, MCHR1, MDM2, MED29, MET, MGLL, MGMT, MME, MMP14, MMP2, MMP9, MPO, MRC1, MRGPRD, MS4A1, MSLN, MUC1, MUC16, NCAM1, NCR2, NECAB2, NELL1, NGFR, NLRP3, NOD2, NOS1, NPR3, NPY, NPY1R, NPY2R, NPY5R, NR3C1, NR3C2, NRP1, NRP2, NT5E, NTRK2, NTSR1, NTSR2, NUCLEOLIN, OGA, OGFR, OGFRL1, OLR1, OPRD1, OPRK1, OPRL1, OPRM1, ORM1, OXT, OXTR, P2RX3, P2RX4, P2RX7, P2RY1, P2RY12, P2RY14, P2RY8, PARP1, PCNA, PCSK6, PDCD1, PDE10A, PDE2A, PDE4A, PDE5A, PDE7A, PDGFRA, PDGFRB, PECAM1, PGP, PGR, PIM1, PKM, PLA2G4A, PLAT, PLAU, PLAUR, PLK1, PNOC, PPARA, PPARD, PPARG, PPP2R3B, PRKD1, PRKD2, PRKDC, PRLHR, PRLR, PRNP, PROM1, PSCA, PTAFR, PTCH1, PTGDR, PTGDR2, PTGDS, PTGER1, PTGER2, PTGER3, PTGER4, PTGFR, PTGIR, PTGS1, PTGS2, PTK2, PTK7, PTPRC, PTPRCAP, RAMP1, RARA, REG3A, REN, ROS1, RPSA, RRM2, RXRA, RXRB, RXRG, RYR1, RYR3, S1PR1, S1PR2, SCARB1, SCN5A, SDC1, SELE, SELL, SELP, SERPINF2, SFTPA1, SFTPD, SIGMAR1, SIRT1, SLC15A1, SLC15A2, SLC16A1, SLC18A2, SLC18A3, SLC1A5, SLC22A2, SLC22A5, SLC22A6, SLC22A7, SLC22A8, SLC22A9, SLC28A1, SLC29A1, SLC29A2, SLC2A1, SLC2A4, SLC2A5, SLC31A1, SLC34A2, SLC3A2, SLC43A3, SLC47A1, SLC5A2, SLC5A5, SLC5A7, SLC6A1, SLC6A11, SLC6A12, SLC6A14, SLC6A2, SLC6A3, SLC6A4, SLC6A9, SLC7A10, SLC7A11, SLC7A5, SLCO1A2, SLCO1B1, SLCO2B1, SSTR1, SSTR2, SSTR4, SSTR5, ST3GAL5, STEAP1, STS, SULT1E1, SV2A, TAAR1, TAB1, TACR1, TACR2, TACR3, TAX1BP3, TBXA2R, TDO2, TERT, TF, TFRC, TGFA, TIE1, TIFAB, TK1, TLR4, TLR5, TMEM97, TNC, TNF, TNFRSF10B, TNFRSF8, TNN, TOP1, TRH, TRPC5, TRPV1, TSHR, TSPAN8, TSPO, TTR, TUBB3, TYMP, TYMS, UTS2R, VAMP2, VCAM1, VCP, VDR, VEGFA, VEGFB, VLDLR, WDR48, XDH

Column: 41467_2023_43123_MOESM4_ESM.xlsx-Supplementary_Data_2-Unnamed_9
Caption: abstracts, as well as the NIH Molecular Imaging and Contrast Agent Database (MICAD) comprising 453**1**  Supplementary Data 1-37
Genes (587): AAK1, ABCB1, ABCB5, ABCC1, ABCC2, ABCC3, ABCC4, ABCC8, ABCG2, ABL1, ACBD3, ACE, ACHE, ACP3, ADORA1, ADORA2A, ADORA2B, ADORA3, ADRA1A, ADRA1B, ADRA1D, ADRA2A, ADRA2B, ADRA2C, ADRB1, ADRB2, ADRB3, AFP, AGER, AGT, AGTR1, AGTR2, AHR, ALAD, ALB, ALCAM, ALDH1A1, ALK, ALOX12, ALPP, AMY1A, ANPEP, ANTXR1, ANXA5, AOC3, APLNR, APP, AQP4, AR, ASGR1, ASGR2, ATR, AVP, AVPR1A, AVPR1B, AVPR2, BACE1, BCHE, BCL2, BDKRB1, BDKRB2, BIRC5, BRD4, BRS3, BSG, C1QBP, C3, CA9, CACNA1C, CACNA1D, CACNA1F, CACNA1S, CACNA2D1, CACNA2D2, CACNG8, CALCRL, CASK, CASP3, CCKAR, CCKBR, CCR1, CCR5, CCR8, CD163, CD163L1, CD177, CD22, CD274, CD276, CD33, CD36, CD37, CD38, CD4, CD40, CD44, CD5, CD52, CD68, CD74, CD8A, CDH1, CEACAM1, CEACAM3, CEACAM5, CEACAM6, CEP290, CHRM1, CHRM2, CHRM3, CHRM4, CHRNA2, CHRNA4, CHRNA5, CHRNA6, CHRNA7, CHRNB2, CHRNB3, CHRND, CHRNE, CIP2A, CKM, CLDN4, CLEC14A, CLN6, CNIH4, CNR1, CNR2, COL11A2, COMT, CPNE4, CR2, CRCP, CRH, CRHR1, CRHR2, CSF1R, CSNK1A1, CSPG4, CTSC, CTSK, CX3CR1, CXCL8, CXCR1, CXCR3, CXCR4, CYP19A1, CYP1B1, CYP24A1, CYP2C19, CYP3A4, CYSLTR1, CYSLTR2, DCAF6, DCK, DDC, DHDH, DLL4, DPP4, DRD1, DRD2, DRD3, DRD4, DRD5, EDNRA, EDNRB, EGFR, ELANE, ENG, ENPP1, ENPP2, EPCAM, EPHB4, EPHX2, EPOR, EPX, ERBB2, ERBB3, ESR1, ESR2, EZH2, F13A1, F2R, F3, F7, FA2H, FAAH, FAP, FFAR1, FGA, FGB, FGFBP3, FGFR2, FIBCD1, FKBP10, FLRT1, FLT1, FLT4, FN1, FOLH1, FOLR1, FOLR2, FPR1, FSHR, FUT3, FUT4, GABARAP, GABBR1, GABBR2, GABRA1, GABRA4, GABRA5, GABRB2, GABRR3, GALR3, GALT, GC, GCG, GCK, GFAP, GHR, GHSR, GLB1, GLP1R, GLUL, GNRH1, GNRHR, GPA33, GPC3, GPER1, GPR139, GRIA1, GRIA3, GRIA4, GRIK1, GRIK2, GRIN1, GRIN2A, GRIN2B, GRIN2C, GRIN2D, GRK3, GRM1, GRM2, GRM3, GRM4, GRM5, GRM6, GRM7, GRM8, GRPR, GSAP, GSK3B, GSTM4, GUCY2C, GUSB, GZMB, H2AX, HBEGF, HCAR2, HCRTR1, HCRTR2, HDAC1, HDAC2, HDAC6, HIF1A, HK1, HK2, HMGCR, HNRNPA2B1, HRH1, HRH2, HRH3, HRH4, HSD11B1, HSD17B3, HSP90AA1, HSPA4, HSPA5, HTR1A, HTR1B, HTR1D, HTR2A, HTR2B, HTR2C, HTR3A, HTR3B, HTR3C, HTR3D, HTR3E, HTR4, HTR5A, HTR6, HTR7, ICAM1, IDH1, IDO1, IGF1R, IGF2R, IL11RA, IL13RA2, IL1R1, IL2RA, IL6R, INSR, IRAK4, ITGA2B, ITGA4, ITGA5, ITGA6, ITGA7, ITGAM, ITGAV, ITGB1, ITGB2, ITGB3, ITGB4, ITGB6, ITGB7, ITPR1, ITPR2, ITPR3, KCNA3, KDR, KISS1R, KIT, KL, KLK2, KLK3, KRT20, KRT8, L1CAM, LAT, LDLR, LGALS1, LGALS3, LMNA, LPL, LPO, LRP1, LRRK2, LTB4R, LTC4S, MAOA, MAOB, MAP2K1, MAP2K2, MAP3K5, MAPK1, MAPT, MBP, MC1R, MC2R, MC3R, MC4R, MC5R, MCAM, MCHR1, MDM2, MED29, MET, MGLL, MGMT, MME, MMP14, MMP2, MMP9, MPO, MRC1, MRGPRD, MS4A1, MSLN, MUC1, MUC16, NCAM1, NCR2, NECAB2, NELL1, NGFR, NLRP3, NOD2, NOS1, NPR3, NPY, NPY1R, NPY2R, NPY5R, NR3C1, NR3C2, NRP1, NRP2, NT5E, NTRK2, NTSR1, NTSR2, NUCLEOLIN, OGA, OGFR, OGFRL1, OLR1, OPRD1, OPRK1, OPRL1, OPRM1, ORM1, OXT, OXTR, P2RX3, P2RX4, P2RX7, P2RY1, P2RY12, P2RY14, P2RY8, PARP1, PCNA, PCSK6, PDCD1, PDE10A, PDE2A, PDE4A, PDE4B, PDE4C, PDE4D, PDE5A, PDE7A, PDGFRA, PDGFRB, PECAM1, PGP, PGR, PIM1, PKM, PLA2G4A, PLAT, PLAU, PLAUR, PLK1, PNOC, PPARA, PPARD, PPARG, PPP2R3B, PRKD1, PRKD2, PRKDC, PRLHR, PRLR, PRNP, PROM1, PSCA, PTAFR, PTCH1, PTGDR, PTGDR2, PTGDS, PTGER1, PTGER2, PTGER3, PTGER4, PTGFR, PTGIR, PTGS1, PTGS2, PTK2, PTK7, PTPRC, PTPRCAP, RAMP1, RARA, REG3A, REN, ROS1, RPSA, RRM2, RXRA, RXRB, RXRG, RYR1, RYR3, S1PR1, S1PR2, SCARB1, SCN5A, SDC1, SELE, SELL, SELP, SERPINF2, SFTPA1, SFTPD, SIGMAR1, SIRT1, SLC15A1, SLC15A2, SLC16A1, SLC16A4, SLC18A2, SLC18A3, SLC1A5, SLC22A2, SLC22A5, SLC22A6, SLC22A7, SLC22A8, SLC22A9, SLC28A1, SLC29A1, SLC29A2, SLC2A1, SLC2A4, SLC2A5, SLC31A1, SLC34A2, SLC3A2, SLC43A3, SLC47A1, SLC5A2, SLC5A5, SLC5A7, SLC6A1, SLC6A11, SLC6A12, SLC6A14, SLC6A2, SLC6A3, SLC6A4, SLC6A9, SLC7A10, SLC7A11, SLC7A5, SLCO1A2, SLCO1B1, SSTR1, SSTR2, SSTR4, SSTR5, ST3GAL5, STEAP1, STS, SULT1E1, SV2A, TAAR1, TAB1, TACR1, TACR2, TACR3, TAX1BP3, TBXA2R, TDO2, TERT, TF, TFRC, TGFA, TIE1, TIFAB, TK1, TLR4, TLR5, TMEM97, TNC, TNF, TNFRSF10B, TNFRSF8, TNN, TOP1, TRH, TRPC5, TRPV1, TSHR, TSPAN8, TSPO, TSPOAP1, TTR, TUBB3, TYMP, TYMS, UTS2R, VAMP2, VCAM1, VCP, VDR, VEGFA, VEGFB, VLDLR, WDR48, XDH

Column: 41467_2023_43123_MOESM4_ESM.xlsx-Supplementary_Data_3-Unnamed_3
Caption: abstracts, as well as the NIH Molecular Imaging and Contrast Agent Database (MICAD) comprising 453**1**  Supplementary Data 1-37
Genes (1138): AAK1, AARS2, ABCB1, ABCB4, ABCB5, ABCC1, ABCC10, ABCC11, ABCC12, ABCC2, ABCC3, ABCC4, ABCC5, ABCC6, ABCC8, ABCC9, ABCG2, ABL1, ACAT1, ACAT2, ACBD3, ACE, ACHE, ACP3, ADAM17, ADCYAP1R1, ADORA1, ADORA2A, ADORA2B, ADORA3, ADRA1A, ADRA1B, ADRA1D, ADRA2A, ADRA2B, ADRA2C, ADRB1, ADRB2, ADRB3, AFP, AGER, AGT, AGTR1, AGTR2, AHR, AKT1S1, ALAD, ALB, ALCAM, ALDH1A1, ALK, ALOX12, ALPP, AMBP, AMHR2, AMY1A, ANPEP, ANTXR1, AOC3, APLNR, APP, AQP4, AR, ASGR1, ASGR2, ATP1A1, ATP1A2, ATP1A3, ATP1A4, ATP1B1, ATP1B2, ATP5F1A, ATP5F1B, ATP5F1C, ATP5F1D, ATP6AP2, ATP7B, ATR, AVP, AVPR1A, AVPR1B, AVPR2, B3GAT1, BACE1, BAX, BCHE, BCL2, BDKRB1, BDKRB2, BIRC5, BRD2, BRD3, BRD4, BRDT, BRS3, BSG, C1QBP, C3, CA1, CA2, CA4, CA9, CACNA1A, CACNA1B, CACNA1C, CACNA1D, CACNA1F, CACNA1S, CACNA2D1, CACNA2D2, CACNB1, CACNB2, CACNB3, CACNB4, CACNG8, CALCRL, CAMLG, CASK, CASP1, CASP10, CASP12, CASP14, CASP2, CASP3, CASP4, CASP5, CASP6, CASP7, CASP8, CASP9, CCKAR, CCKBR, CCR1, CCR5, CCR8, CD14, CD163, CD163L1, CD177, CD200R1, CD22, CD27, CD274, CD33, CD36, CD37, CD38, CD4, CD40, CD44, CD5, CD52, CD68, CD74, CD8A, CD8B, CDH1, CEACAM1, CEACAM16, CEACAM18, CEACAM19, CEACAM20, CEACAM21, CEACAM3, CEACAM4, CEACAM5, CEACAM6, CEACAM7, CEACAM8, CEP290, CGA, CGB1, CGB2, CGB3, CGB5, CGB7, CGB8, CHKA, CHKB, CHRM1, CHRM2, CHRM3, CHRM4, CHRM5, CHRNA1, CHRNA10, CHRNA2, CHRNA3, CHRNA4, CHRNA5, CHRNA6, CHRNA7, CHRNA9, CHRNB1, CHRNB2, CHRNB3, CHRNB4, CHRND, CHRNE, CHRNG, CIP2A, CKM, CLDN4, CLEC14A, CLN6, CNIH4, CNR1, CNR2, COMT, CPNE4, CPT1A, CPT1B, CPT1C, CPT2, CR2, CRCP, CRH, CRHR1, CRHR2, CSF1R, CSNK1A1, CSPG4, CTSB, CTSC, CTSK, CTSL, CTSS, CUBN, CX3CR1, CXCL8, CXCR1, CXCR3, CXCR4, CYP11B1, CYP19A1, CYP1B1, CYP24A1, CYP3A4, CYP4A11, CYP4F2, CYP4F3, CYSLTR1, CYSLTR2, DARS1, DARS2, DCAF6, DCK, DDC, DEPTOR, DHDH, DLL4, DPP4, DRD1, DRD2, DRD3, DRD4, DRD5, EDA2R, EDNRA, EDNRB, EGFR, ELANE, EMCN, ENG, ENPP1, ENPP2, EPCAM, EPHB4, EPHX1, EPHX2, EPHX3, EPHX4, EPOR, EPX, ERBB2, ERBB3, ESR1, ESR2, EZH2, F13A1, F2R, F3, F7, FA2H, FAAH, FAP, FARS2, FARSA, FARSB, FAS, FASN, FFAR1, FGA, FGB, FGF1, FGF2, FGFBP3, FGFR1, FGFR2, FGFR3, FGG, FIBCD1, FLRT1, FLT1, FLT4, FN1, FOLH1, FOLR1, FOLR2, FOLR3, FPR1, FPR2, FPR3, FSHR, FTH1, FTL, FUT3, FUT4, GABARAP, GABBR1, GABBR2, GABRA1, GABRA2, GABRA3, GABRA4, GABRA5, GABRA6, GABRB1, GABRB2, GABRB3, GABRD, GABRE, GABRG1, GABRG2, GABRG3, GABRP, GABRQ, GABRR1, GABRR2, GABRR3, GALR3, GALT, GC, GCG, GCK, GFAP, GGT1, GGT5, GGT6, GGT7, GGTLC1, GGTLC2, GGTLC3, GHR, GHSR, GLB1, GLP1R, GLUL, GNRH1, GNRHR, GPA33, GPC3, GPER1, GPR139, GRIA1, GRIA2, GRIA3, GRIA4, GRIK1, GRIK2, GRIN1, GRIN2A, GRIN2B, GRIN2C, GRIN2D, GRIN3A, GRIN3B, GRK3, GRM1, GRM2, GRM3, GRM4, GRM5, GRM6, GRM7, GRM8, GRPR, GSAP, GSK3A, GSK3B, GSTA1, GSTA2, GSTA3, GSTA4, GSTK1, GSTM1, GSTM2, GSTM3, GSTM4, GSTM5, GSTO1, GSTO2, GSTP1, GSTT1, GSTT2, GSTT2B, GSTT4, GSTZ1, GUCY2C, GUCY2D, GUSB, GYS1, GYS2, GZMB, H2AX, HARS1, HARS2, HBEGF, HCAR2, HCAR3, HCRTR1, HCRTR2, HDAC1, HDAC2, HDAC3, HDAC6, HDAC8, HIF1A, HK1, HK2, HLA-DRA, HLA-DRB1, HLA-DRB3, HLA-DRB4, HLA-DRB5, HMGCR, HNRNPA2B1, HP, HPGDS, HRH1, HRH2, HRH3, HRH4, HSD11B1, HSP90AA1, HSP90AB1, HSP90B1, HSPA12A, HSPA12B, HSPA13, HSPA14, HSPA1A, HSPA1B, HSPA1L, HSPA2, HSPA4, HSPA4L, HSPA5, HSPA6, HSPA8, HSPA9, HTR1A, HTR1B, HTR1D, HTR1E, HTR1F, HTR2A, HTR2B, HTR2C, HTR3A, HTR3B, HTR3C, HTR3D, HTR3E, HTR4, HTR5A, HTR6, HTR7, ICAM1, IDH1, IDO1, IFNAR1, IFNAR2, IFNGR1, IFNGR2, IGF1R, IGF2R, IL11RA, IL13RA2, IL1R1, IL1R2, IL2RA, IL2RB, IL2RG, IL6R, ILF3, INSR, IRAK4, ITGA1, ITGA10, ITGA11, ITGA2, ITGA2B, ITGA3, ITGA4, ITGA5, ITGA6, ITGA7, ITGA8, ITGA9, ITGAD, ITGAE, ITGAL, ITGAM, ITGAV, ITGAX, ITGB1, ITGB2, ITGB3, ITGB4, ITGB5, ITGB6, ITGB7, ITGB8, ITGBL1, ITPR1, ITPR2, ITPR3, KARS1, KCNA3, KDR, KISS1R, KIT, KL, KLK2, KLK3, KRT1, KRT10, KRT12, KRT13, KRT14, KRT15, KRT16, KRT17, KRT18, KRT19, KRT2, KRT20, KRT23, KRT24, KRT25, KRT26, KRT27, KRT3, KRT31, KRT32, KRT33B, KRT34, KRT35, KRT36, KRT37, KRT38, KRT39, KRT4, KRT40, KRT5, KRT6A, KRT6B, KRT6C, KRT7, KRT71, KRT72, KRT73, KRT74, KRT75, KRT76, KRT77, KRT78, KRT79, KRT8, KRT80, KRT81, KRT82, KRT83, KRT84, KRT85, KRT86, KRT9, L1CAM, LAT, LDLR, LGALS1, LGALS3, LMNA, LOC102724197, LPL, LPO, LRP1, LRP2, LRRK2, LTB4R, LTB4R2, LTBR, LTC4S, MAOA, MAOB, MAP2K1, MAP2K2, MAP3K5, MAPK1, MAPKAP1, MAPT, MBP, MC1R, MC2R, MC4R, MC5R, MCAM, MCHR1, MCHR2, MDM2, MED29, MET, MGLL, MGMT, MGST1, MGST2, MGST3, MLST8, MME, MMP1, MMP10, MMP11, MMP12, MMP13, MMP14, MMP15, MMP16, MMP17, MMP19, MMP2, MMP20, MMP21, MMP23B, MMP24, MMP25, MMP27, MMP28, MMP3, MMP7, MMP8, MMP9, MPO, MRC1, MRC2, MRGPRD, MS4A1, MSLN, MT-ND1, MT-ND2, MT-ND3, MT-ND4, MT-ND4L, MT-ND5, MT-ND6, MTNR1A, MTNR1B, MTOR, MUC1, MUC12, MUC13, MUC15, MUC16, MUC17, MUC2, MUC20, MUC21, MUC22, MUC3A, MUC4, MUC5AC, MUC5B, MUC6, MUC7, MYH1, MYH10, MYH11, MYH13, MYH14, MYH15, MYH2, MYH3, MYH4, MYH6, MYH7, MYH7B, MYH8, MYH9, MYO10, MYO15A, MYO15B, MYO16, MYO18A, MYO18B, MYO19, MYO1A, MYO1B, MYO1C, MYO1D, MYO1E, MYO1F, MYO1G, MYO1H, MYO3A, MYO3B, MYO5A, MYO5B, MYO5C, MYO6, MYO7A, MYO7B, MYO9A, MYO9B, NARS1, NARS2, NCAM1, NCR2, NDUFA1, NDUFA10, NDUFA11, NDUFA12, NDUFA13, NDUFA2, NDUFA3, NDUFA5, NDUFA6, NDUFA7, NDUFA8, NDUFA9, NDUFAB1, NDUFB1, NDUFB10, NDUFB11, NDUFB2, NDUFB3, NDUFB4, NDUFB5, NDUFB6, NDUFB7, NDUFB8, NDUFB9, NDUFC1, NDUFC2, NDUFS1, NDUFS2, NDUFS3, NDUFS4, NDUFS5, NDUFS6, NDUFS7, NDUFS8, NDUFV1, NDUFV2, NDUFV3, NECAB2, NELL1, NGFR, NISCH, NLRP3, NMBR, NOD2, NOS1, NOS2, NOS3, NPFFR1, NPFFR2, NPR3, NPY, NPY1R, NPY2R, NPY4R, NPY5R, NR1H2, NR1H3, NR3C1, NR3C2, NRP1, NRP2, NT5E, NTRK1, NTRK2, NTRK3, NTSR1, NTSR2, NUCLEOLIN, OGA, OGFR, OGFRL1, OLR1, OPRD1, OPRK1, OPRL1, OPRM1, ORM1, OVGP1, OXT, OXTR, P2RX1, P2RX2, P2RX3, P2RX4, P2RX5, P2RX6, P2RX7, P2RY1, P2RY11, P2RY12, P2RY13, P2RY14, P2RY2, P2RY4, P2RY6, P2RY8, PARP1, PARP10, PARP11, PARP12, PARP14, PARP15, PARP16, PARP2, PARP3, PARP4, PARP6, PARP8, PARP9, PARS2, PCNA, PCSK6, PCYT1A, PCYT1B, PDCD1, PDE10A, PDE2A, PDE4A, PDE4B, PDE4C, PDE4D, PDE5A, PDE7A, PDGFRA, PDGFRB, PECAM1, PGF, PGP, PGR, PIK3C2A, PIK3C2B, PIK3C2G, PIK3C3, PIK3CA, PIK3CB, PIK3CD, PIK3CG, PIM1, PKM, PKN1, PKN2, PKN3, PLA2G4A, PLAT, PLAU, PLAUR, PLK1, PNOC, PPARA, PPARD, PPARG, PPP2R3B, PRDX1, PRKACA, PRKACB, PRKACG, PRKAR1A, PRKAR1B, PRKAR2A, PRKAR2B, PRKCA, PRKCB, PRKCD, PRKCE, PRKCG, PRKCH, PRKCI, PRKCQ, PRKCZ, PRKD1, PRKD2, PRKDC, PRLHR, PRLR, PRNP, PROKR1, PROM1, PRR5, PRR5L, PSCA, PSG1, PTAFR, PTCH1, PTDSS1, PTDSS2, PTGDR, PTGDR2, PTGDS, PTGER1, PTGER2, PTGER3, PTGER4, PTGFR, PTGIR, PTGS1, PTGS2, PTK2, PTK7, PTPRC, PTPRCAP, RAMP1, RARA, REG3A, REN, RICTOR, ROS1, RPSA, RPTOR, RRM2, RXRA, RXRB, RXRG, RYR1, RYR3, S1PR1, S1PR2, SARS2, SCARB1, SCN5A, SDC1, SELE, SELL, SELP, SERPINF2, SFTPA1, SFTPD, SHBG, SIGMAR1, SIRT1, SLC15A1, SLC15A2, SLC16A1, SLC16A10, SLC16A11, SLC16A12, SLC16A13, SLC16A14, SLC16A2, SLC16A3, SLC16A4, SLC16A5, SLC16A6, SLC16A7, SLC16A8, SLC16A9, SLC18A2, SLC18A3, SLC1A5, SLC22A13, SLC22A2, SLC22A5, SLC22A6, SLC22A7, SLC22A8, SLC22A9, SLC28A1, SLC28A2, SLC28A3, SLC29A1, SLC29A2, SLC29A3, SLC29A4, SLC2A1, SLC2A2, SLC2A3, SLC2A4, SLC2A5, SLC31A1, SLC34A2, SLC36A1, SLC36A2, SLC36A3, SLC36A4, SLC3A2, SLC43A3, SLC44A1, SLC44A2, SLC44A3, SLC44A4, SLC44A5, SLC47A1, SLC5A2, SLC5A3, SLC5A5, SLC5A7, SLC6A1, SLC6A11, SLC6A12, SLC6A14, SLC6A2, SLC6A3, SLC6A4, SLC6A9, SLC7A10, SLC7A11, SLC7A5, SLC7A6, SLCO1A2, SLCO1B1, SLCO1B3, SLCO1C1, SLCO2A1, SLCO2B1, SLCO3A1, SLCO4A1, SLCO4C1, SLCO5A1, SLCO6A1, SNCA, SPON2, SRD5A1, SRD5A2, SRD5A3, SSTR1, SSTR2, SSTR3, SSTR4, SSTR5, ST3GAL5, STEAP1, STS, SULT1E1, SV2A, TAAR1, TAB1, TACR1, TACR2, TACR3, TARS1, TARS2, TAX1BP3, TBXA2R, TCN1, TCN2, TDO2, TELO2, TERT, TF, TFRC, TGFA, TGFB1, TGFB2, TGFB3, TIE1, TIFAB, TIPARP, TK1, TK2, TLR4, TLR5, TMEM97, TNC, TNF, TNFRSF10A, TNFRSF10B, TNFRSF10C, TNFRSF10D, TNFRSF11A, TNFRSF11B, TNFRSF12A, TNFRSF13B, TNFRSF13C, TNFRSF14, TNFRSF17, TNFRSF18, TNFRSF19, TNFRSF1A, TNFRSF1B, TNFRSF21, TNFRSF25, TNFRSF4, TNFRSF6B, TNFRSF8, TNFSF13B, TNKS, TNKS2, TNN, TNR, TNXB, TOP1, TOP2A, TOP2B, TRAP1, TRH, TRPC5, TRPV1, TSHR, TSPAN8, TSPO, TTI1, TTR, TUBB3, TYMP, TYMS, UCK2, UTS2R, VAMP2, VCAM1, VCP, VDR, VEGFA, VEGFB, VEGFC, VEGFD, VIPR1, VIPR2, VLDLR, WDR48, XDH, YBX1, ZC3HAV1

Column: 41467_2023_43123_MOESM4_ESM.xlsx-Supplementary_Data_3-Unnamed_4
Caption: abstracts, as well as the NIH Molecular Imaging and Contrast Agent Database (MICAD) comprising 453**1**  Supplementary Data 1-37
Genes (1132): AAK1, AARS2, ABCB1, ABCB4, ABCB5, ABCC1, ABCC10, ABCC11, ABCC12, ABCC2, ABCC3, ABCC4, ABCC5, ABCC6, ABCC8, ABCC9, ABCG2, ABL1, ACAT1, ACAT2, ACBD3, ACE, ACHE, ACP3, ADAM17, ADCYAP1R1, ADORA1, ADORA2A, ADORA2B, ADORA3, ADRA1A, ADRA1B, ADRA1D, ADRA2A, ADRA2B, ADRA2C, ADRB1, ADRB2, ADRB3, AFP, AGER, AGT, AGTR1, AGTR2, AHR, AKT1S1, ALAD, ALB, ALCAM, ALDH1A1, ALK, ALOX12, ALPP, AMBP, AMHR2, AMY1A, ANPEP, ANTXR1, AOC3, APLNR, APP, AQP4, AR, ASGR1, ASGR2, ATP1A1, ATP1A2, ATP1A3, ATP1A4, ATP1B1, ATP1B2, ATP5F1A, ATP5F1B, ATP5F1C, ATP5F1D, ATP6AP2, ATP7B, ATR, AVP, AVPR1A, AVPR1B, AVPR2, B3GAT1, BACE1, BAX, BCHE, BCL2, BDKRB1, BDKRB2, BIRC5, BRD2, BRD3, BRD4, BRDT, BRS3, BSG, C1QBP, C3, CA1, CA2, CA4, CA9, CACNA1A, CACNA1B, CACNA1C, CACNA1D, CACNA1F, CACNA1S, CACNA2D1, CACNA2D2, CACNB1, CACNB2, CACNB3, CACNB4, CACNG8, CALCRL, CAMLG, CASK, CASP1, CASP10, CASP14, CASP2, CASP3, CASP4, CASP5, CASP6, CASP7, CASP8, CASP9, CCKAR, CCKBR, CCR1, CCR5, CCR8, CD14, CD163, CD163L1, CD177, CD200R1, CD22, CD27, CD274, CD33, CD36, CD37, CD38, CD4, CD40, CD44, CD5, CD52, CD68, CD74, CD8A, CD8B, CDH1, CEACAM1, CEACAM16, CEACAM18, CEACAM19, CEACAM20, CEACAM21, CEACAM3, CEACAM4, CEACAM5, CEACAM6, CEACAM7, CEACAM8, CEP290, CGA, CGB1, CGB2, CGB3, CGB5, CGB7, CGB8, CHKA, CHKB, CHRM1, CHRM2, CHRM3, CHRM4, CHRM5, CHRNA1, CHRNA10, CHRNA2, CHRNA3, CHRNA4, CHRNA5, CHRNA6, CHRNA7, CHRNA9, CHRNB1, CHRNB2, CHRNB3, CHRNB4, CHRND, CHRNE, CHRNG, CIP2A, CKM, CLDN4, CLEC14A, CLN6, CNIH4, CNR1, CNR2, COMT, CPNE4, CPT1A, CPT1B, CPT1C, CPT2, CR2, CRCP, CRH, CRHR1, CRHR2, CSF1R, CSNK1A1, CSPG4, CTSB, CTSC, CTSK, CTSL, CTSS, CUBN, CX3CR1, CXCL8, CXCR1, CXCR3, CXCR4, CYP11B1, CYP19A1, CYP1B1, CYP24A1, CYP3A4, CYP4A11, CYP4F2, CYP4F3, CYSLTR1, CYSLTR2, DARS1, DARS2, DCAF6, DCK, DDC, DEPTOR, DHDH, DLL4, DPP4, DRD1, DRD2, DRD3, DRD4, DRD5, EDA2R, EDNRA, EDNRB, EGFR, ELANE, EMCN, ENG, ENPP1, ENPP2, EPCAM, EPHB4, EPHX1, EPHX2, EPHX3, EPHX4, EPOR, EPRS1, EPX, ERBB2, ERBB3, ESR1, ESR2, EZH2, F13A1, F2R, F3, F7, FA2H, FAAH, FAP, FARS2, FARSA, FARSB, FAS, FASN, FFAR1, FGA, FGB, FGF1, FGF2, FGFBP3, FGFR1, FGFR2, FGFR3, FGG, FIBCD1, FLRT1, FLT1, FLT4, FN1, FOLH1, FOLR1, FOLR2, FOLR3, FPR1, FPR2, FPR3, FSHR, FTH1, FTL, FUT3, FUT4, GABARAP, GABBR1, GABBR2, GABRA1, GABRA2, GABRA3, GABRA4, GABRA5, GABRA6, GABRB1, GABRB2, GABRB3, GABRD, GABRE, GABRG1, GABRG2, GABRG3, GABRP, GABRQ, GABRR1, GABRR2, GABRR3, GALR3, GALT, GARS1, GC, GCG, GCK, GFAP, GGT1, GGT5, GGT6, GGT7, GGTLC1, GGTLC2, GGTLC3, GHR, GHSR, GLB1, GLP1R, GLUL, GNRH1, GNRHR, GPA33, GPC3, GPER1, GPR139, GRIA1, GRIA2, GRIA3, GRIA4, GRIK1, GRIK2, GRIN1, GRIN2A, GRIN2B, GRIN2C, GRIN2D, GRIN3A, GRIN3B, GRK3, GRM1, GRM2, GRM3, GRM4, GRM5, GRM6, GRM7, GRM8, GRPR, GSAP, GSK3A, GSK3B, GSTA1, GSTA2, GSTA3, GSTA4, GSTK1, GSTM1, GSTM2, GSTM3, GSTM4, GSTM5, GSTO1, GSTO2, GSTP1, GSTT1, GSTT2, GSTT2B, GSTT4, GSTZ1, GUCY2C, GUCY2D, GUSB, GYS1, GYS2, GZMB, H2AX, HARS1, HARS2, HBEGF, HCAR2, HCAR3, HCRTR1, HCRTR2, HDAC1, HDAC2, HDAC3, HDAC6, HDAC8, HIF1A, HK1, HK2, HLA-DRA, HLA-DRB1, HLA-DRB3, HLA-DRB4, HLA-DRB5, HMGCR, HNRNPA2B1, HP, HPGDS, HRH1, HRH2, HRH3, HRH4, HSD11B1, HSP90AA1, HSP90AB1, HSP90B1, HSPA12A, HSPA12B, HSPA13, HSPA14, HSPA1A, HSPA1B, HSPA1L, HSPA2, HSPA4, HSPA4L, HSPA5, HSPA6, HSPA8, HSPA9, HTR1A, HTR1B, HTR1D, HTR1E, HTR1F, HTR2A, HTR2B, HTR2C, HTR3A, HTR3B, HTR3C, HTR3D, HTR3E, HTR4, HTR5A, HTR6, HTR7, ICAM1, IDH1, IDO1, IFNAR1, IFNAR2, IFNGR1, IFNGR2, IGF1R, IGF2R, IL11RA, IL13RA2, IL1R1, IL1R2, IL2RA, IL2RB, IL2RG, IL6R, ILF3, INSR, IRAK4, ITGA1, ITGA10, ITGA11, ITGA2, ITGA2B, ITGA3, ITGA4, ITGA5, ITGA6, ITGA7, ITGA8, ITGA9, ITGAD, ITGAE, ITGAL, ITGAM, ITGAV, ITGAX, ITGB1, ITGB2, ITGB3, ITGB4, ITGB5, ITGB6, ITGB7, ITGB8, ITGBL1, ITPR1, ITPR2, ITPR3, KARS1, KCNA3, KDR, KISS1R, KIT, KL, KLK2, KLK3, KRT1, KRT10, KRT12, KRT13, KRT14, KRT15, KRT16, KRT17, KRT18, KRT19, KRT2, KRT20, KRT23, KRT24, KRT25, KRT26, KRT27, KRT3, KRT31, KRT32, KRT33B, KRT34, KRT35, KRT36, KRT37, KRT38, KRT39, KRT4, KRT40, KRT5, KRT6A, KRT6B, KRT6C, KRT7, KRT71, KRT72, KRT73, KRT74, KRT75, KRT76, KRT77, KRT78, KRT79, KRT8, KRT80, KRT81, KRT82, KRT83, KRT84, KRT85, KRT86, KRT9, L1CAM, LAT, LDLR, LGALS1, LGALS3, LMNA, LPL, LPO, LRP1, LRP2, LRRK2, LTB4R, LTB4R2, LTBR, LTC4S, MAOA, MAOB, MAP2K1, MAP2K2, MAP3K5, MAPK1, MAPKAP1, MAPT, MBP, MC1R, MC2R, MC4R, MC5R, MCAM, MCHR1, MCHR2, MDM2, MED29, MET, MGLL, MGMT, MGST1, MGST2, MGST3, MLST8, MME, MMP1, MMP10, MMP11, MMP12, MMP13, MMP14, MMP15, MMP16, MMP17, MMP19, MMP2, MMP20, MMP21, MMP23B, MMP24, MMP25, MMP27, MMP28, MMP3, MMP7, MMP8, MMP9, MPO, MRC1, MRC2, MRGPRD, MS4A1, MSLN, MTNR1A, MTNR1B, MTOR, MUC1, MUC12, MUC13, MUC15, MUC16, MUC17, MUC2, MUC20, MUC21, MUC22, MUC3A, MUC4, MUC5AC, MUC5B, MUC6, MUC7, MYH1, MYH10, MYH11, MYH13, MYH14, MYH15, MYH2, MYH3, MYH4, MYH6, MYH7, MYH7B, MYH8, MYH9, MYO10, MYO15A, MYO15B, MYO16, MYO18A, MYO18B, MYO19, MYO1A, MYO1B, MYO1C, MYO1D, MYO1E, MYO1F, MYO1G, MYO1H, MYO3A, MYO3B, MYO5A, MYO5B, MYO5C, MYO6, MYO7A, MYO7B, MYO9A, MYO9B, NARS1, NARS2, NCAM1, NCR2, NDUFA1, NDUFA10, NDUFA11, NDUFA12, NDUFA13, NDUFA2, NDUFA3, NDUFA5, NDUFA6, NDUFA7, NDUFA8, NDUFA9, NDUFAB1, NDUFB1, NDUFB10, NDUFB11, NDUFB2, NDUFB3, NDUFB4, NDUFB5, NDUFB6, NDUFB7, NDUFB8, NDUFB9, NDUFC1, NDUFC2, NDUFS1, NDUFS2, NDUFS3, NDUFS4, NDUFS5, NDUFS6, NDUFS7, NDUFS8, NDUFV1, NDUFV2, NDUFV3, NECAB2, NELL1, NGFR, NISCH, NLRP3, NMBR, NOD2, NOS1, NOS2, NOS3, NPFFR1, NPFFR2, NPR3, NPY, NPY1R, NPY2R, NPY4R, NPY5R, NR1H2, NR1H3, NR3C1, NR3C2, NRP1, NRP2, NT5E, NTRK1, NTRK2, NTRK3, NTSR1, NTSR2, NUCLEOLIN, OGA, OGFR, OGFRL1, OLR1, OPRD1, OPRK1, OPRL1, OPRM1, ORM1, OVGP1, OXT, OXTR, P2RX1, P2RX2, P2RX3, P2RX4, P2RX5, P2RX6, P2RX7, P2RY1, P2RY11, P2RY12, P2RY13, P2RY14, P2RY2, P2RY4, P2RY6, P2RY8, PARP1, PARP10, PARP11, PARP12, PARP14, PARP15, PARP16, PARP2, PARP3, PARP4, PARP6, PARP8, PARP9, PARS2, PCNA, PCSK6, PCYT1A, PCYT1B, PDCD1, PDE10A, PDE2A, PDE4A, PDE4B, PDE4C, PDE4D, PDE5A, PDE7A, PDGFRA, PDGFRB, PECAM1, PGF, PGP, PGR, PIK3C2A, PIK3C2B, PIK3C2G, PIK3C3, PIK3CA, PIK3CB, PIK3CD, PIK3CG, PIM1, PKM, PKN1, PKN2, PKN3, PLA2G4A, PLAT, PLAU, PLAUR, PLK1, PNOC, PPARA, PPARD, PPARG, PPP2R3B, PRDX1, PRKACA, PRKACB, PRKACG, PRKAR1A, PRKAR1B, PRKAR2A, PRKAR2B, PRKCA, PRKCB, PRKCD, PRKCE, PRKCG, PRKCH, PRKCI, PRKCQ, PRKCZ, PRKD1, PRKD2, PRKDC, PRLHR, PRLR, PRNP, PROKR1, PROM1, PRR5, PRR5L, PSCA, PSG1, PTAFR, PTCH1, PTDSS1, PTDSS2, PTGDR, PTGDR2, PTGDS, PTGER1, PTGER2, PTGER3, PTGER4, PTGFR, PTGIR, PTGS1, PTGS2, PTK2, PTK7, PTPRC, PTPRCAP, RAMP1, RARA, REG3A, REN, RICTOR, ROS1, RPSA, RPTOR, RRM2, RXRA, RXRB, RXRG, RYR1, RYR3, S1PR1, S1PR2, SARS1, SARS2, SCARB1, SCN5A, SDC1, SELE, SELL, SELP, SERPINF2, SFTPA1, SFTPD, SHBG, SIGMAR1, SIRT1, SLC15A1, SLC15A2, SLC16A1, SLC16A10, SLC16A11, SLC16A12, SLC16A13, SLC16A14, SLC16A2, SLC16A3, SLC16A4, SLC16A5, SLC16A6, SLC16A7, SLC16A8, SLC16A9, SLC18A2, SLC18A3, SLC1A5, SLC22A13, SLC22A2, SLC22A5, SLC22A6, SLC22A7, SLC22A8, SLC22A9, SLC28A1, SLC28A2, SLC28A3, SLC29A1, SLC29A2, SLC29A3, SLC29A4, SLC2A1, SLC2A2, SLC2A3, SLC2A4, SLC2A5, SLC31A1, SLC34A2, SLC36A1, SLC36A2, SLC36A3, SLC36A4, SLC3A2, SLC43A3, SLC44A1, SLC44A2, SLC44A3, SLC44A4, SLC44A5, SLC47A1, SLC5A2, SLC5A3, SLC5A5, SLC5A7, SLC6A1, SLC6A11, SLC6A12, SLC6A14, SLC6A2, SLC6A3, SLC6A4, SLC6A9, SLC7A10, SLC7A11, SLC7A5, SLC7A6, SLCO1A2, SLCO1B1, SLCO1B3, SLCO1C1, SLCO2A1, SLCO2B1, SLCO3A1, SLCO4A1, SLCO4C1, SLCO5A1, SLCO6A1, SNCA, SPON2, SRD5A1, SRD5A2, SRD5A3, SSTR1, SSTR2, SSTR3, SSTR4, SSTR5, ST3GAL5, STEAP1, STS, SULT1E1, SV2A, TAAR1, TAB1, TACR1, TACR2, TACR3, TARS1, TARS2, TAX1BP3, TBXA2R, TCN1, TCN2, TDO2, TELO2, TERT, TF, TFRC, TGFA, TGFB1, TGFB2, TGFB3, TIE1, TIFAB, TIPARP, TK1, TK2, TLR4, TLR5, TMEM97, TNC, TNF, TNFRSF10A, TNFRSF10B, TNFRSF10C, TNFRSF10D, TNFRSF11A, TNFRSF11B, TNFRSF12A, TNFRSF13B, TNFRSF13C, TNFRSF14, TNFRSF17, TNFRSF18, TNFRSF19, TNFRSF1A, TNFRSF1B, TNFRSF21, TNFRSF25, TNFRSF4, TNFRSF6B, TNFRSF8, TNFSF13B, TNKS, TNKS2, TNN, TNR, TNXB, TOP1, TOP2A, TOP2B, TRAP1, TRH, TRPC5, TRPV1, TSHR, TSPAN8, TSPO, TTI1, TTR, TUBB3, TYMP, TYMS, UCK2, UTS2R, VAMP2, VCAM1, VCP, VDR, VEGFA, VEGFB, VEGFC, VEGFD, VIPR1, VIPR2, VLDLR, WDR48, XDH, YBX1, ZC3HAV1
